Paper: PMC8712451
Source: Rummagene, which extracts columns of genes from supplementary tables. Genes are given as human symbols even where the study used another organism, and not in the table's order.

Column: Data_Sheet_1.docx-2-Unnamed_0
Caption: have used four adult human brains (post-mortem delay 10–12 h; age range: 51–68 years, **Supplementary Table 1**)  Click here for additional data file
Genes (6): PAX6 NOS1 FOXP2 RBFOX3 NKX2-1 CALR
